Gene lists read by software from the paper's tables and supplementary files (Rummagene). Names were converted to human gene symbols, whatever the organism studied; row order is not kept.

Genes (5): ERCC2, RAD51, XPA, XRCC1, XRCC3
Column: 1756-8722-4-39.nxml--Polymorphism

Paper: PMC3197559
